Paper: PMC7066331
Source: Rummagene, which extracts columns of genes from supplementary tables. Genes are given as human symbols even where the study used another organism, and not in the table's order.

Column: mmc2.xlsx-PGCLC_vs_PGCLCext_upInPGCLCext-Up_regulated_genes_in_D4C10_PGCLC_compared_to_PGCLC_FoldChange_4_padj_0_05_RPKM_in_either_type_is_greater_than_1
Caption: in the D4C10 hPGCLCs relative to downregulated genes in each pairwise comparison (Figure 2E; **Chart S1**)  Chart S1. Differentially Expressed Genes in D4C10 hPGCLCs versus D4 hPGCLCs and hPGC
Genes (645): GAS7, TCL1B, SH3TC1, CYSLTR2, PTGER2, ZNF703, SFXN3, SYNPO, DIPK2A, MAPK11, RFTN2, TMEM229B, COL1A2, NPR3, PDE1C, CNKSR3, SERTM2, METRN, ATP10D, HERC3, PLEK2, RARRES1, CDH11, FOXD1, DUOXA1, F3, NIBAN1, ANXA1, PSENEN, P4HA3, NINJ1, COL15A1, PTGS2, MOXD1, RHOH, AADAC, RIPOR1, RAB33A, SETD7, CALML6, FAAP20, FGF7, LRRN4, HSPB7, ERAP1, H3C11, TMX4, PLXDC2, TNFAIP3, RAB42, ELAPOR1, CCDC30, SYTL4, EPHB2, BCL9L, B3GNT9, HOXD11, CCDC3, CFTR, LRRC4C, SBSPON, COL7A1, NTRK2, KHDC3L, PADI2, PRAG1, SLIT2, COL12A1, PTX3, TMEM52B, PRAC1, SLC16A4, COL3A1, GSDME, FAM89B, HGF, P2RX6, CARNS1, IL2RB, H2AC21, THSD7A, NDNF, CBX4, NPNT, SEMA6B, P4HA2, TFPI2, TSC22D4, BCAT1, HES2, SST, PTPRN, SH3RF3, THBD, SARM1, ADAM33, CDH10, ADAMTS5, NID1, MGARP, BMP4, EPS8, TSPAN12, CAV1, C1R, COL25A1, CAVIN2, TICAM1, TSPAN7, PCLO, GABRR3, TMEM117, SYNE1, SCCPDH, TPK1, SMARCD3, DRAM1, PLAUR, MBNL1, HSD17B2, EML1, ZNF503, STAMBPL1, THBS1, SPON2, SFRP1, GPX8, EGFL6, COL6A2, FTL, EPHA2, LOX, TRIM22, GPRC5C, COL6A3, GNG12, CYBRD1, SHISA2, EPAS1, RHOU, PDGFRB, TBC1D8B, PCOLCE, STON1, SEMA3A, UBA7, COLEC10, ANTXR2, CPEB4, ETS2, HES1, TNFRSF11B, SERTM1, DDAH1, COL6A1, HSPB6, ADGRG6, HOXB13, CXCL12, SPATA31A3, TRERF1, IL1R1, FIBCD1, EHD2, BNC1, VLDLR, FAM163A, HCAR3, SMTNL2, PKHD1L1, PPDPF, COL5A1, PYROXD2, ESAM, NFIC, DLC1, CAPN6, PPP1R3C, ITPR1, SOCS1, XYLT1, COL5A2, TFPI, PCDH18, TEX13B, MGP, SYDE1, SHISA4, ADAMTSL1, FKBP8, FBXO6, PDE1A, COL16A1, TBX20, SLC24A3, LXN, ITGA3, PRG2, GUCY1B1, CLEC1B, NR4A2, SYNPO2L, SERPINF1, ASPHD1, CHRDL2, NKD2, CHRNA9, MSRB3, ITGA11, SPINK6, PLLP, NPPB, TRIM56, CCL7, SLC22A4, SYT10, LIMCH1, BMP1, CYTL1, EGFLAM, BTN3A1, ZFP36L1, GPC6, FZD8, LAYN, NRGN, TBX18, SLC40A1, NPY, HTRA3, EGLN3, EFNB1, NPTX1, RNF207, SYPL2, PLAGL1, ST6GALNAC1, HCAR2, TCF21, PCDHGB6, MFAP4, COL11A1, CCDC184, TLR3, WIPF1, SPRR2F, PLAU, ADGRA2, ATP2A3, ADAM9, CADPS2, ADAMTS9, ZNF319, NR4A1, ZNF804A, IFNLR1, CAVIN3, NOTCH1, LARGE2, CPED1, NT5E, IL7R, GADD45B, CSGALNACT1, LIF, NID2, TYRP1, NEK7, TNFRSF12A, CPZ, CLDN11, SULT1C4, HPD, IL22RA1, NRP1, TSHZ1, PRDM6, TBC1D2, TGM2, SSC5D, ACVRL1, TNS1, EVA1C, MYH15, TBC1D16, SLC66A1, PID1, ZNF467, SPRY1, IGF2, S100A12, INPP5D, EHBP1L1, LBP, RIMKLA, ACTBL2, SLC25A22, ZNF575, OLFML1, TMEM151A, CYB561D1, ENTREP2, WT1, SNCAIP, COPZ2, PITX1, TRIM55, DPF3, ZNF641, SIK1, FLRT2, FREM1, COL1A1, WNT5A, CCND1, TGFBR2, KAT5, MANEAL, EPHA10, IGFL2, STC1, IL33, FAM9C, PCDHGC3, CEBPB, IL1RAP, PEAR1, IGFBP4, NRG1, TGFBR3, TNNT2, FSTL4, ALOX15, COL14A1, SP6, CHI3L1, TMEM88, PI3, DSC3, C3, PDE3A, AQP1, CNTFR, TIMP1, FZD7, TENT5A, VASN, GPR137B, PRSS35, PLCB1, PDGFA, SCG2, MAMDC2, MAML3, NSG1, ADAM12, TNFRSF9, PDLIM4, CHGB, ZEB2, IGFBP5, TMEM35B, TNS2, PARM1, BARX2, GBP1, GIP, RAC2, ACER2, REN, DYRK1B, PKDCC, DTX1, PYY, HAND2, CFI, ITGA1, LRP2, ODC1, MAL2, RAB27B, PPP1R14C, PCDH17, MASP1, RNF150, IRS2, ABCA8, TGFB1, ACTA2, FZD2, PRICKLE2, COL8A1, FLNC, VEGFC, GFPT2, ARHGDIB, GEM, PTGES, ITGA8, CYGB, PRRX1, SDC4, CFAP251, CDK14, KITLG, GNG11, P2RY1, STK33, BGN, SQOR, LUM, PRICKLE3, FDCSP, SLC46A3, ARSI, IL18R1, CCN4, DCN, ELF4, DLK1, AOX1, PAQR5, CARD16, CREB3L1, BST2, ADRB3, SCAND1, CXCL14, PRKAG2, IGFBP7, EMP3, RGL1, ABLIM3, FAM163B, SF3A2, CCDC9B, PHLDA1, TAGLN, APCDD1L, FMNL1, ROBO1, SAMD4A, CRLS1, CALB2, PRKCB, GAS1, IL33R, RHD, TERB2, KCTD16, PPIAL4A, CHRNB4, SOX5, PCDHAC2, SEMA3C, GLI3, SGMS1, MORN1, SNAI2, PTGDS, KDR, ZNF25, PENK, PON3, IGFBP3, MATN2, TNFAIP6, CSPG4, BDKRB1, SPDYC, PDE10A, FZD1, GBP4, LTBP2, ENG, RAI1, PTGS1, SCARF2, TMEM200A, GLIPR1, ADGRL4, TMEM132C, NR2F1, ME1, HOXB3, AGMAT, KCTD12, APBB1IP, EML5, GALNT5, SYT4, FBN1, SERPINE3, RND3, MDFIC, TJP3, CLIP4, CRABP2, SESN3, NACC2, NPAS2, TM4SF1, AXL, CRB2, CEBPD, TIMP3, ABO, NCR3LG1, SLC7A4, ADAMTSL5, SLC1A1, TGFB3, ALOX5AP, CRISPLD1, LYSMD2, KIFC3, LURAP1L, TMEM176A, NNMT, MEIS2, HTRA1, ANXA8L1, STARD13, FRS3, LPAR1, MEDAG, ADAMTS6, LRP11, IL1B, TLL1, GBP3, AMOTL1, CEMIP2, PLA2G4A, IL12B, APBA2, MFAP5, IQGAP2, FSTL3, ADARB1, SIAE, CPNE5, PAPPA, LTBR, MAN1A1, HSPA2, GAS2L1, PTK2B, PLXNA4, SIRPA, GDF15, GNAZ, SHD, FMOD, FAP, CHSY3, OLR1, CCL2, SFTPD, ANGPTL2, ASPH, PROK1, IER5L, WWTR1, BDKRB2, RASSF8, MS4A12, C1orf141, SLC1A3, FKBP7, SVEP1, H3C7, CASP4, GFOD1, SPRR2B, TGFB2, GDF6, GABBR2, PHACTR2, NICOL1, INKA1, PLCE1, ANTXR1, CBX8, MAML2, TEK, GGACT, RTL8B, TCF7L1, CDH7, HOXA11, CBX6, TRPA1, STK32B, EMP1, AVPI1, ANKRD1, DISP1, GBP2, FXYD5, ARAP2, PIGR, BIRC3, SPARC, TGFBI, ZFHX4, KLF2, MMP28, EMILIN1, FSHR, CCDC80, KCTD11, PLD1, NFIX, SIL1, RDH10, ATP6V1B1, SLC22A3, FOXF1, PPM1L, SLPI, HOXD9, TENT5C, GBP6, ABHD14B, ARHGAP20, ETS1, INHA, NIPAL3, CD248, VTN, CRH, PDE7B, NOL4L, PDE4D, MEIS1, SOX9, TMCO4, GPR183, GPR4, ZCCHC24, TFRC, ADORA2B, CDH5, SLC2A4RG

Column: mmc2.xlsx-PGCLC_vs_PGCLCext_dwInPGCLCext-Down_regulated_genes_in_D4C10_PGCLC_compared_to_PGCLC_FoldChange_4_padj_0_05_RPKM_in_either_type_is_greater_than_1
Caption: in the D4C10 hPGCLCs relative to downregulated genes in each pairwise comparison (Figure 2E; **Chart S1**)  Chart S1. Differentially Expressed Genes in D4C10 hPGCLCs versus D4 hPGCLCs and hPGC
Genes (34): RAB6C, GABRE, NRBP2, PRKAR2B, KIF5C, BICD1, EGR1, PET117, UQCRHL, NACA2, TUBB, METTL21A, JAKMIP2, RAB15, FAM20A, RPS18, SOX13, NBPF14, WASHC1, MTA3, PPIAL4E, PABPC3, HERC5, MT1H, MT1G, POU5F1B, AGAP6, RGPD4, CPXM2, AK4, ANOS1, GPAM, SOX17, RPS10

Column: mmc2.xlsx-PGC_vs_PGCLCext_upInPGCLCext-up_regulated_genes_in_D4C10_PGCLC_compared_to_PGC_FoldChange_4_padj_0_05_RPKM_in_either_type_is_greater_than_1
Caption: in the D4C10 hPGCLCs relative to downregulated genes in each pairwise comparison (Figure 2E; **Chart S1**)  Chart S1. Differentially Expressed Genes in D4C10 hPGCLCs versus D4 hPGCLCs and hPGC
Genes (1262): ITLN2, FGF17, MPZL1, NALF1, SEZ6L2, KYNU, MFAP5, RAB13, EID1, PABPC4L, TFPI2, TMEM151A, COL1A1, SMIM15, GPX7, KCNK1, PSENEN, IL32, LIPG, ARMCX3, RHBDL2, SFTPD, HTRA3, CDH3, SLC37A3, STARD4, MSRB3, PPIAL4A, HPD, MID1, CEMIP2, RAB31, TLR3, DKK2, MARCKS, RARRES1, BMP6, MAGEL2, FIGN, FBXL19, PCDH7, SH3BP5, WIPF1, PDE3A, PI3, SLC7A11, NPPB, PCDHB8, PLAGL1, BOK, GLIPR1, SH3BP4, CHSY1, GIMAP8, ZFP42, SERPINB9, SST, CLU, FAM163B, COL4A2, ATN1, ITGA11, DAP, CYBRD1, SLC38A1, ATP10A, SH3TC1, HSD17B2, CNMD, TBC1D9, RAB34, RAB27B, BASP1, NAT14, KCND2, DAB1, NPY, TRIM38, CHST2, VASN, ABO, COMTD1, ARMCX2, GSTP1, PEAR1, CTIF, TTYH3, GABRA3, EFNB1, GFRA1, ZNF705G, ADAMTS2, CCN4, PTPRK, OCIAD2, MAL2, TBX4, LIF, COL17A1, RHOJ, GALNT2, IGSF1, FIGNL2, CD24, SLC16A3, ITPKB, TGFB1I1, FADS2, TSPO, CASP10, PLXNA4, SLC36A4, TUBB3, ABCG2, FRRS1, TGFB3, GRHL2, SERPINH1, NMNAT2, ACSS3, TST, CRLS1, PKN3, NDNF, BCL3, P3H3, ANGPT1, PAEP, MYL9, VCAN, SPP1, CCNC, EPHA1, LTBR, PYCARD, PON2, PDGFC, ENG, HAND1, CALB2, PRLR, GSTO1, ARHGDIB, MT1X, ITGA3, IL10, RNF152, TP53, HS3ST3A1, LGI2, FOSL1, FADS1, COL26A1, BATF3, STARD13, TFE3, GNG11, OGFRL1, LPL, CEBPD, CD276, OLFML3, ADAMTS9, NIPAL4, FOSL2, A4GALT, CDH4, NAALAD2, DCPH1, NODAL, COLEC12, GFPT2, LPAR1, ADRB3, RBMS3, GNA14, GBP3, GREM2, NEFM, ALCAM, CEL, TMEM154, RCN1, TNFRSF1B, FOXA2, DKK4, NPR3, HSPA2, LAMC2, PPIB, SOX11, S100A4, ADORA2B, OLIG3, RPS6KB2, ITGA8, PDE10A, DSC2, TNS1, SHC1, LURAP1L, ERP27, SPTLC3, FZD2, DFFB, ZNF703, TPM1, PCDHB13, BMPER, C1orf210, TBXT, TUBB6, PID1, AP2S1, KRT7, STING1, PTPRD, KLHL4, TRIL, DPYSL3, PIGR, F2RL1, EPHA7, PRAG1, TREML2, LCP1, PTGER2, NALCN, ZFP36, MMP25, NECTIN1, ASPH, GRPR, ADAMTS5, CRABP2, SEMA4C, SLIT3, PLPP3, TFRC, TBX20, TPM4, LUM, DSC3, DLC1, MGLL, PLEKHA6, PDGFRA, MYOF, CDH10, IL1R1, TSPAN12, H3C12, TNFAIP3, LRRC32, ACTR1A, CLDN3, PROK1, RAB15, SEL1L3, MLLT11, MAML3, LGALS3BP, CAPN6, PALLD, LRP1, BCL9L, MEST, NUB1, FAM20C, CSTF2T, BEX2, LIPH, SLIT2, SPON1, PCDHB12, ABCA8, EFNB2, FGF7, MT1F, ANKRD18B, ANKRD1, SOCS3, IGF2, LIMA1, CRHBP, GABARAPL1, EMILIN2, PACSIN3, TRIM55, TNFRSF12A, TMEM144, FAM111A, CACNA2D1, TGFBR2, CFTR, DDAH1, GULP1, LGALS1, C3, PCDHGB7, LMNB2, IGFBP4, MMP14, RTL1, AXL, PAPSS1, TSPAN2, MFAP2, ZNF629, CSTB, OAF, BEX3, SRPX2, ST14, CCND1, HEG1, MYL7, INSYN2B, H3C11, IL33R, PKHD1L1, COL23A1, RAB25, NQO1, DIO3, HEY1, KCNQ3, GPC6, AGMAT, SPATA31A3, CAV1, CAPN1, TGFBI, UMODL1, EHD2, EVA1C, HSD17B14, SOX5, RGS5, CALHM5, TMEM132D, CAVIN1, TRAPPC5, ATP6V0D2, MT1H, ADAMTS1, MSC, PPIAL4G, FOXH1, FZD7, WIF1, NET1, MMP28, APOBEC3C, FOXF1, ITGA1, SYNPO, ST3GAL6, RHOBTB1, COL5A2, KCNMB1, DMKN, ADAM33, KRT17, ADM, MMP1, IL1A, MANF, GMPR, GAS2, BICD1, IL33, HGF, ISG20, SCNN1A, IL2RB, CLMP, IL13RA2, COL5A1, ADAM9, RPP25, PHLDA3, REN, TP53I3, SETBP1, TNNT2, SLC3A2, LRP2, IL23R, MYRF, FN1, MYL4, KRT18, FAM43A, SLPI, MMEL1, LYSMD2, FAAP20, ADGRA2, FSTL4, TMEM51, SMIM3, DNMT3B, PGLS, G6PC3, LIMD2, GSTT1, S100A14, SQOR, P3H2, PRNP, SHISAL2B, SMPDL3B, ARMCX6, COL8A1, SLC17A5, SERPINE1, TLL1, MYCT1, SERPINB1, MORN1, GEM, TIMP3, CYB561D1, MPZL2, SFRP1, ESRRA, PPARGC1A, PFKP, TACSTD2, SLC38A2, TGFB1, PJA1, GJB5, S100A12, TMED5, EPHA2, SLC43A3, SPARC, PDK4, PTAFR, CEMIP, SLC17A9, CCDC184, TENT5B, CMTM6, ATP1A2, S100A3, AP1M2, DND1, EPDR1, RAMP1, TMEM255A, F2R, VASP, ACTBL2, CARD11, GNG2, ADAM12, SMIM10, CFI, MEIS3, STON1, DHRS7, NETO2, GDF15, FSCN1, TICAM1, PALMD, SH3BGRL3, COL1A2, AACS, COL16A1, TBC1D8B, MYC, GYPC, AGL, IL18R1, SLC16A4, ROR1, KDR, EFHD2, ST6GALNAC5, IFI35, TMUB1, CA2, ANKRD33B, KRT10, GSTA4, TCEAL8, SACK1B, MGP, FBXO6, FKBP9, PEG10, UBALD1, PAQR5, PTGR1, SEMA3A, LRFN5, GSTA3, CHPF2, ADAMTSL1, TDO2, CCL2, HHLA1, MAGED1, ZNF579, GPC4, DYNLT3, NFKBID, VIM, RGL1, CHRDL2, PKDCC, NTRK2, KDELR3, PTX3, CBS, NTRK3, AKR1C1, THBD, S100P, SNAP25, CA11, MMP2, PAPSS2, SLC6A6, PLEKHG2, PDE4B, SGIP1, STK26, MT1E, B3GNT2, SBSPON, SGK1, PDE7B, PRR9, SPRY4, ARSL, CPXM2, ARL8A, PRRX1, PTGS2, ST6GAL1, RSPO2, OSBPL10, CIMAP3, MOXD1, HMGA2, SYT4, SLC1A3, NID2, GSTA2, PHLDA2, PRICKLE2, GPC3, LEFTY2, MPV17L, IGF1, ANGPT2, RTL8B, NID1, TFPI, VRTN, PRDX2, ST6GALNAC4, FLNC, CD248, CYSLTR2, BMP4, RPS6KA2, ARHGEF35, TCL1A, BEX4, STAT6, MATN2, CST4, THSD7A, PDLIM7, DEFB1, CLEC4D, IGFBP7, SGMS1, PRAF2, SH3GL1, BARX2, ACTA1, COL15A1, ERAP1, SEMA5A, PCDHGB6, S100A11, CXCR4, FOXB2, LRRN2, FKBP8, ENPP2, MEOX1, HAS2, ACTA2, HEXB, SCG3, SEMA3G, PPP1R14B, ELOF1, GABRR3, IRF2BP1, ECSCR, PLEK2, FKBP10, EPHA10, NNMT, BCL11A, CAPN2, FNDC3B, PLP2, LRRTM4, SULT1C4, MGST1, INAVA, ERVMER34-1, IFITM1, PTP4A1, MAGED2, SNCAIP, FOLR3, IFITM3, PRAC1, ASPHD1, GLUD1, DDR2, ZNF358, KDELR1, GCNT1, SMTNL2, SPACA6, ESAM, OIT3, CDH11, SAMD4A, VASH2, BZW2, GDF3, GAL, VDAC1, XDH, PERP, SERPINF1, MYD88, ULBP2, CDKN1C, SAMD3, MBP, ETS2, THY1, PHACTR2, LXN, ALPK2, SCARF2, ADAM19, C6orf132, TM4SF1, TFAP2A, BCO2, CSGALNACT1, COL6A1, ADAMTS19, CST1, TCEAL9, PITX2, SORBS3, CXCL14, EML2, SHISA3, ACTC1, DUSP10, COL6A3, CXCL1, SSC5D, FXYD5, SRPX, IGSF10, SCRN2, CER1, MID2, WLS, FBN1, MCHR1, CDCP1, HOXA11, GBP1, CLDN7, CD63, GALNT3, IL34, HAPLN1, ABCA4, SORD, PCDHB16, ARHGEF40, ROBO4, PLD1, PCDHB3, PRICKLE3, COL11A1, GADD45B, PLAAT3, MRC2, COL14A1, LAYN, ANXA8L1, GLT8D2, UGDH, RHOB, SP6, GPRC5A, HTRA1, AFAP1L2, IL7R, CCL7, TMEM200A, ELF4, MAN1A1, CRB2, EDN1, RHOBTB2, PCDHGA10, CRH, FRZB, MBNL3, SPSB4, SH3RF2, SVEP1, BCL7C, SERPINB8, GBP6, CDC50B, IL1B, GLO1, JAG1, CHI3L1, RND3, TCEAL3, MT2A, CDH1, CPS1, CD109, FAP, HOXD10, SERINC1, TGM2, EXT1, ASS1, ACKR3, ZHX2, DRD1, ATAD3C, APOBEC3B, ANK3, DSP, CAVIN2, MMP9, RHOU, ACTG2, COL12A1, BDKRB1, AQP1, SH2D4A, AMOTL1, BST2, ADAMTS18, NHS, EPAS1, TP53INP2, RAC2, RTL8C, RAB42, NOTCH1, CBX6, COL25A1, CARNS1, FUCA2, LIPA, MFAP4, YBX1, CPNE8, PHLDA1, MIXL1, CDKN1A, S1PR3, BCAT1, CRIPTO, TNC, IQGAP2, GDF6, EMP3, GPX2, VTN, AWAT1, TMT1A, CD44, COL4A1, B3GNT5, PCDHGC3, TMSB10, ART4, RAVER1, TNFRSF10D, LOC389831, TRPC6, TNFRSF10C, NECAB1, ANGPTL4, SYNPO2, ELFN1, SERPINE3, NMNAT1, SYT10, RTL8A, RASA3, PKM, GREM1, C1QTNF6, CLSTN2, MXRA5, KLF6, FSHR, PDGFA, APLNR, CYP2S1, NAV2, RAP2C, SDC3, SLC2A10, CAVIN3, ARRB1, PLD3, GSTT2, LPAR5, CCN1, WNT2, HSPB8, FBLIM1, TRIM29, TMEM88, ITGB6, SULF2, PLVAP, CHST11, GABRP, NANOS3, CYBA, DFFA, MLLT1, PTPRZ1, SLC24A3, AURKB, BGN, SPINT1, CYGB, PLBD1, LMNA, MASP1, PVR, CAPNS1, HERPUD1, PGAP6, NHSL2, ADGRG6, DBI, FOXQ1, PDLIM3, CD200, ARHGAP31, SLC39A8, SLC1A1, GAS2L3, TRIM56, LAMB1, SNAI2, LEFTY1, LDLR, PAPPA, EGFR, ANXA2, TAGLN, FLT1, HAND2, ANGPTL2, SNCG, EDNRB, CLDN4, EMP1, LDB2, LIX1, VGF, CLVS2, GATA6, SLC7A1, POSTN, ST8SIA6, FRAS1, REEP3, NRG1, MYLIP, CDC42EP1, FKBP11, MAMDC2, PTGES, EPPK1, PLTP, SARM1, TEK, TNFRSF21, CREB3L1, CEBPB, SEMA3C, LIN7A, SOST, ARMCX1, NIPAL2, CHSY3, NEDD9, TIMP1, SLC22A17, IRS1, C12orf57, HOXD11, FTL, SLC39A1, DAB2, SMARCA1, FAM163A, EGFL6, TCF21, ZSCAN10, CERS4, GATA3, RTL5, TBC1D16, BNIPL, ETV6, PARVA, SYDE1, MEDAG, FAM20A, HES2, PLAT, SERINC2, DKK1, RNF217, BIRC3, IL18, FMOD, FZD6, ADGRL4, SLC66A1, TRIP6, CSRP1, SMPD1, IGFBP5, ST3GAL1, TMEM229B, WWTR1, PCDHB14, SSH3, F3, MLC1, ZNF467, MIDN, RHOD, IFITM2, CDC42EP2, PTMS, PCDH10, GPX8, PCDHB2, KCTD11, SLC25A35, COL6A2, ESRP2, NR2F1, BDKRB2, DCN, STT3A, FKBP7, ACTB, SMOC1, PRODH, TNFRSF11B, IRX1, OLR1, AGPAT3, FGFBP3, F11R, CNN1, GJA5, SP110, SEMA6A, HNMT, HSPB1, PLEC, TSPAN9, DNMT3L, PDGFRB, HS3ST3B1, TGFB2, AVPI1, IKBIP, COL3A1, EFNA2, P3H1, MAPKAPK2, RCN3, FDCSP, CLEC1B, ARHGEF5, GJA1, TMTC1, TMCO1, LMCD1, IRF2, TSC22D4, INHBA, KRT19, SGMS2, ALDH2, PLCH2, UNC5C, TNFRSF9, PITX1, APOBEC3G, MAML2, SPIN4, NPTX1, SLITRK6, PRSS8, COMT, CLDN6, CNN2, MGST2, PLS3, CCDC141, SETD7, PLPP1, HSPB6, FLRT2, CD38, ADAMTS15, KRT5, PLAAT4, SPON2, SYNPO2L, NOSTRIN, CST2, INPP4B, NIBAN2, NGFR, RAB17, CASP4, LASP1, DLK1, HPGDS, MAB21L2, EOMES, COL18A1, CTSC, LACTB, CITED2, KIF26B, TNNI1, STC1, LOX, ARL6IP5, ANP32A, CPED1, PNP, RNASET2, ARSJ, DOK4, TRIB3, QPCT, MYDGF, VMP1, ACTN1, LGR5, FSTL3, RNF207, PEMT, ARAP3, FRMD4B, SEMA3D, AWAT2, DISP1, SLC16A2, ACSF2, PKD1L1, FXYD6, GALNT5, DPP4, IGFBP3, PLK2, KRT8, CNTNAP2, TSC22D3, ME1, PLAAT5, MYL6, B3GNT7, SERTAD1, SAT2, PCDHAC2, S100A16, GRID2, VENTX, SLC39A2, NECTIN2, CORO1B, ANTXR1, TCIM, UNC45A, CTPS2, IFIT5, B4GALT1, PIK3R1, CLDN1, SBK1, SP5, ZNF804A, SLC6A9, PCDHB5, LPAR6, GBP4, TMEM190, FRMD4A, COLEC10, SOD3, CYYR1, ANOS1, ETS1, IFIT1, RRAS, KIAA1217, ACVRL1, ABHD12B, ZDHHC12, LRRN4, ITGAV, ARL4C, PMP22, LRRC1, SCG2, SERTM2, BTN3A1, SFN, KIFC3, SLC7A5, PDE4D, MBNL2, COL2A1, ZFP36L1, THBS1, RNASEL, PPDPF, GNAS, RCSD1, PCOLCE, SLC35B3, EDIL3, TMSB4X, TNFRSF1A, CBFA2T3, AIFM2, TP53I11, PHLDB2, EFEMP2, SELENBP1, CHMP4A, CHPF, SLC1A5, CD99, ANXA3, PLOD1, STC2, PLAUR, SLC18B1, FILIP1L, SIK1, NRP1, GPR37, IFNLR1, PXDN, CARD16, TENM2, ARSI, MAP1B, CYTL1, MFGE8, CASK, TGFBR3, LYN, MANEAL, ODAM, MME, SRC, UNC5B, AGPAT4, CCDC80, SLC2A1, TRIM22, CASP6, NT5E, CGA, CUX1, RSPO3, CHRNA9, RIPOR2, UGT2B7, SLC22A3, ANXA1, CAMK2D, PTPRN, PCDH18, MOB3B, EMC7, PCDHB10, CDHR1, CALD1, TAGLN2, GPR183, VGLL3, EMB, TMEM141, PMEPA1, LRRC4C, SZRD1, FLI1, PCP4L1, EMILIN1, S100A6, PKP3, SYNJ2, PRKCE, SLC2A3, HSD17B1, TMEM132A, SOSTDC1, PPIC, NIBAN1, HTATIP2, HES1, NEB, FREM1, SACK1H, RHD, LBH, CYB5R1, SCUBE2, CALML6, CDH7, DUSP6

Column: mmc2.xlsx-PGC_vs_PGCLCext_dwInPGCLCext-Down_regulated_genes_in_D4C10_PGCLCs_compared_to_PGC_FoldChange_4_padj_0_05_RPKM_in_either_type_is_greater_than_1
Caption: in the D4C10 hPGCLCs relative to downregulated genes in each pairwise comparison (Figure 2E; **Chart S1**)  Chart S1. Differentially Expressed Genes in D4C10 hPGCLCs versus D4 hPGCLCs and hPGC
Genes (205): ZNF98, H3-5, CKS2, UIMC1, CREBRF, RGPD4, AKAP11, HLTF, CCNO, SEMA4F, COQ8A, HHEX, H1-1, SHOC2, DUSP9, CEP85, ZNF280C, TCP11L2, TOMM34, ZCWPW1, RPS18, GATM, ZNRF2, SPA17, NEIL2, GOLGA8B, KNL1, FMR1, GREB1L, SMC3, CYP26A1, VMA21, PHKA2, ABRAXAS1, NMU, MFSD6, USP31, XKR9, BBOF1, PSMD10, CLTRN, TEX30, TMEM107, GKAP1, CDKN2D, H2BC21, HSF2, SCAPER, KDM1B, CENPK, JADE3, STK33, KICS2, CST6, RRAGB, ARHGEF26, TCEAL2, SMIM19, ZNF99, CEP162, H1-6, ZBTB11, RBKS, ZNF844, CEP85L, WDPCP, KLHL15, H3C3, GABRE, REC8, ULK2, RSPH1, CCDC181, WDR47, METTL21A, MAP1LC3B2, HSPA4L, ANKRD26, SOD2, TAF4B, HOXB5, EFCAB7, PHF8, BMERB1, ZNF676, ZNF606, GOLGA8A, CEP19, H2BC12, PSIP1, TIGD7, CCDC152, BEND4, CALCOCO2, GAREM1, WASF3, CAPRIN2, KIF3A, ZCCHC2, PELI2, ELOVL2, H4C6, ZNF879, CPEB1, MNS1, KIAA1328, NME5, C9orf40, DTX1, DGKE, ANKRD12, AGBL5, CCDC171, H2BC11, SCML2, LSM11, TP53INP1, PTBP2, ZNF518A, TDRD1, ARID4A, RNF19B, FAM120C, H2BC15, M1AP, WASHC1, WDR19, SKAP2, ATP9A, MMP11, RBM11, C6orf163, HERC5, YY2, ZNF558, KLF11, EPB41L5, SPATA17, PCLO, ESCO2, CENPH, DDX25, HLF, PACRGL, DNAJA4, SAMTOR, ZNF473, SPINK2, BBX, NBPF14, ZNF560, SLC12A6, SIX1, H2BC14, AFF3, IFT88, KIF24, FAM216A, C2orf81, CENPU, ZNF214, TAF9B, MAPDA, METTL24, H2BC17, CRAMP1, LIN7B, DMRT1, ZNF726, WDR44, NR6A1, RARB, DPEP3, CHGB, ZNF729, PROSER2, FAM50B, OARD1, APLF, WIPF3, HECA, H3C1, UGT8, FBXO25, SYNM, A2M, HOXB3, BTBD8, RANBP17, TSPYL2, ZNF717, ZCWPW2, DZIP3, CMC4, RPS6KA6, IQCB1, RASAL2, NACA2, KIF27, SNX30, BRWD1, ZNF597, ZNF280B, SRSF12, MLYCD
